Gene lists read by software from the paper's tables and supplementary files (Rummagene). Names were converted to human gene symbols, whatever the organism studied; row order is not kept.

Genes (5): OPHN1 OPN3 OPN4 OPN5 RHO
Column: ijms-25-02126.nxml-Table_1-Primer

Paper: PMC10889571
